Paper: PMC7969955
Source: Rummagene, which extracts columns of genes from supplementary tables. Genes are given as human symbols even where the study used another organism, and not in the table's order.

Column: 41598_2021_Article_85680.nxml--Gene_symbol
Caption: A total of **1**  Detailed information of the correlated genesCCDC148SH3RF2CACNA1DPOLD3PARP1AP1M2C4orf19ANO1VGLL1SCELINPP4BNET1INSIG2BVES
Genes (14): ANO1 AP1M2 CACNA1D CCDC148 INPP4B INSIG2 NET1 PARP1 PGCKA1 POLD3 POPDC1 SCEL SH3RF2 VGLL1
